Paper: PMC10121712 (part 36 of 38)
Source: Rummagene, which extracts columns of genes from supplementary tables. Genes are given as human symbols even where the study used another organism, and not in the table's order.

Column: 41467_2023_37437_MOESM18_ESM.xlsx-d_IN_geneOverlaps-APOE
Caption: sAD, TREM2, and ADAD groups compared to controls (Supplementary Fig. 5 and Supplementary Datasets **15**)  Supplementary Dataset 15
Genes (16): CAMKMT CHD7 CHRM3 CNR1 FAT4 GALNTL6 GRM7 KCNIP4 LINGO2 MCTP2 NCKAP5 PPP1R1C PTH2R RIMS2 STARD13 TF

Column: 41467_2023_37437_MOESM18_ESM.xlsx-d_IN_geneOverlaps-ADADvssAD
Caption: sAD, TREM2, and ADAD groups compared to controls (Supplementary Fig. 5 and Supplementary Datasets **15**)  Supplementary Dataset 15
Genes (1845): AAAS AARS2 AASDHPPT ABCA10 ABCA12 ABCA3 ABCA5 ABCA8 ABCB10 ABCC10 ABHD18 ABLIM2 ACAA1 ACAD10 ACAD9 ACADSB ACBD4 ACCS ACKR1 ACO1 ACOT2 ACOT6 ACP2 ACSBG1 ACSM1 ACTR1B ACTR3B ACTR3C ACTR5 ACTRT3 ADAM8 ADAMTS14 ADAMTS6 ADAP1 ADCK1 ADCY2 ADCY7 ADGRD1 ADGRE3 ADGRL3 ADHFE1 ADK ADO ADRM1 AEBP1 AGAP9 AGBL1 AGBL3 AGBL4 AGO4 AHCTF1 AHR AHSA1 AIF1L AJM1 AKAP6 AKAP8L AKR1A1 AKR1C1 AKR1C3 ALDH1A1 ALG2 ALG6 ALG8 ALKBH1 ALKBH3 ALKBH7 ALMS1 AMH AMY2B AMZ2 ANK1 ANKFN1 ANKFY1 ANKHD1-EIF4EBP3 ANKMY1 ANKRD12 ANKRD13A ANKRD13C ANKRD27 ANKRD44 ANKZF1 ANLN ANO10 AOAH AOPEP AP1S1 AP5Z1 APBB1 APC APH1B APIP APOA1 APP AR ARF6 ARFGEF2 ARHGAP26 ARHGAP45 ARHGEF1 ARID5A ARIH2 ARK2C ARL13B ARL17B ARL5B ARLN ARMH3 ARRDC1 ARSL ARX ASB16 ASH2L ASIC2 ASL ASMTL ASPH ATAD3C ATAD5 ATF2 ATF3 ATF5 ATF6B ATG14 ATG16L2 ATG7 ATP2B2 ATP2C1 ATP5F1D ATP5F1E ATP6V0B ATP9B ATR ATRN ATXN3 ATXN7L3B AUP1 AUTS2 AVL9 AZIN1 BABAM2 BACH1 BACH2 BAD BAG2 BAG3 BATF3 BAZ2B BBOF1 BCAR3 BCL2L13 BCL7A BCL9 BCR BEND4 BEND6 BHLHE41 BICD1 BICDL1 BIN1 BLCAP BLTP1 BNC2 BNIP2 BOD1 BOK BORCS5 BPHL BPTF BRAT1 BRCC3 BRD2 BRINP3 BST2 BTAF1 BTN2A2 BTN3A1 BTRC C10orf143 C11orf68 C12orf57 C15orf61 C18orf54 C1QTNF1 C1QTNF4 C21orf58 C21orf91 C2orf69 C2orf92 C4orf46 C5orf24 C5orf34 C9orf153 CABCOCO1 CACFD1 CACNA1B CACNA1C CACNB2 CACYBP CALD1 CALM1 CALM3 CAMK2N1 CAMKV CAMSAP2 CAMTA1 CAP2 CAPRIN1 CASP7 CAST CATSPERE CAVIN4 CBFB CBX4 CBX5 CBY1 CC2D1A CCDC117 CCDC121 CCDC142 CCDC170 CCDC18 CCDC191 CCDC200 CCDC57 CCDC59 CCDC85B CCK CCM2 CCNA2 CCNB1IP1 CCNG1 CCSAP CCT3 CCT4 CCT5 CCT6A CCT8 CCZ1B CD22 CD81 CD96 CDAN1 CDC14A CDC34 CDC7 CDH3 CDH4 CDH9 CDIP1 CDK18 CDK2AP2 CDK5 CDKN2AIP CDKN2C CDKN2D CDR2 CEBPG CEND1 CEP131 CEP164 CEP170 CEP68 CEP83 CEP89 CERS6 CES2 CFAP20 CFAP20DC CFAP221 CFAP58 CFL1 CHAC1 CHCHD1 CHFR CHL1 CHMP5 CHORDC1 CHPF2 CHRD CHRM5 CHRNA5 CHRNA6 CHST1 CHST12 CHTF18 CIB1 CIP2A CITED4 CKS2 CLASP2 CLBA1 CLCN5 CLEC16A CLIC4 CLK1 CLSTN1 CLTB CLU CLVS1 CLYBL CMC2 CMTM8 CNMD CNNM2 CNOT10 CNOT11 CNOT2 CNOT6L CNPY1 CNPY4 CNRIP1 CNTN2 CNTN6 CNTNAP3 COA1 COG7 COL10A1 COL20A1 COL21A1 COL28A1 COL9A1 COPG2 COPRS COQ4 COQ8B CORO6 COXFA4 CPEB4 CPLX2 CPOX CRB2 CREB3 CRIP2 CRYL1 CRYZ CSDC2 CSF1 CTBP1 CTC1 CTNNA1 CTXN1 CUX1 CUZD1 CWF19L1 CWF19L2 CYB5D2 CYC1 CYFIP1 CYP39A1 CYREN CZIB D2HGDH DAAM2 DAB1 DAP DBP DCAKD DCBLD2 DCC DCDC2C DCK DCP1A DCTPP1 DCUN1D1 DCXR DDHD2 DDIT4 DDN DDX5 DEDD2 DEF8 DEGS2 DENND2B DENND4C DENND6A DENND6B DERL1 DGKQ DHFR DHX32 DICER1 DIMT1 DIPK1A DIPK2B DIRAS1 DIRAS2 DIS3L DLEU7 DLG5 DLGAP1 DLGAP2 DMAC2L DMKN DMTN DNAAF9 DNAH1 DNAH12 DNAI7 DNAJA4 DNAJB2 DNAJB6 DNAJC11 DNAJC16 DNAJC5B DNAJC6 DNAJC9 DNASE1L1 DNTTIP2 DOCK5 DOHH DOP1B DPH7 DPP6 DPP8 DPY19L3 DPYSL2 DRAM1 DRC1 DRC4 DRC9 DSEL DSN1 DTNA DTWD2 DUSP3 DUSP7 DYNC1I1 DYNC2I1 DYNC2LI1 DYNLL1 DYNLL2 DYNLT2 EBF4 ECHDC1 EDNRA EEF1A2 EEF2 EEF2K EEFSEC EFCAB11 EFCAB3 EFCAB6 EFHB EFR3B EGR1 EHBP1L1 EHD2 EHD3 EIF1 EIF1AX EIF1B EIF2AK1 EIF3G EIF4E1B EIF4G2 EIF4G3 EIF5 ELAPOR1 ELAVL3 ELK1 ELMOD3 ELOB ELOVL5 ELP4 EMILIN2 ENGASE ENHO ENKD1 ENO4 ENOSF1 ENOX1 ENSA ENTREP3 EPB41L5 EPN1 EPOP ERC2 ESAM ESR2 ESYT1 ETFDH ETNK1 EVC2 EXOC6 EXOC7 EXOC8 EXOSC2 EXT1 EYS F13A1 FA2H FADS6 FAM120AOS FAM149B1 FAM174C FAM184A FAM199X FAM217B FAM222B FAM234A FAM47E FAM78B FAM89A FAM8A1 FANCA FANCL FANCM FAR2 FARP2 FBLL1 FBN2 FBN3 FBXL18 FBXL4 FBXO16 FBXO17 FBXO31 FBXO45 FBXW8 FDPS FEM1B FGF18 FGF22 FGF9 FKBP2 FKBP4 FKBP8 FKRP FKTN FLNC FLRT2 FLT3 FLYWCH1 FN3K FNBP1 FOS FOXN3 FOXP2 FREM1 FRMD4A FRMD5 FRMPD4 FSIP1 FTCD FTL FUBP1 FUT2 FXR1 G3BP1 GAB2 GABPB2 GABRA6 GABRG1 GAL3ST1 GALNT11 GALNT12 GAPDH GAREM1 GATM GBE1 GDPD1 GEMIN8 GEN1 GET3 GFER GFRAL GGT7 GINM1 GIPC2 GIT1 GIT2 GJC2 GJD2 GK5 GKAP1 GLE1 GLRA3 GLT1D1 GMFB GMIP GMPR GNA12 GNAO1 GNAS GNAZ GNB1 GNG3 GNPDA2 GNPTAB GNS GOLM2 GON4L GOSR1 GP6 GPBP1 GPHN GPI GPLD1 GPR137 GPR137C GPX4 GREB1 GRID2IP GRIN2A GRIN2C GRIN2D GRIPAP1 GRK2 GRM3 GSK3A GSTA4 GSTCD GSTK1 GSTM2 GTF2H2 GTF2H2C GTF2I GTF2IRD1 GTF2IRD2 GTF3C2 GUCY1A2 GUSB GVQW3 GYS2 H1-4 H2AX H2AZ2 H2BC21 H4C5 H4C8 HABP4 HACD1 HACD4 HARBI1 HARS1 HAT1 HCRT HDAC10 HDAC3 HDAC9 HEATR5B HECTD4 HEG1 HELQ HERC4 HERC6 HEXD HFM1 HIBADH HIBCH HIPK1 HIPK4 HLCS HM13 HMG20B HMGB1 HMGCL HMGN4 HMGN5 HMGXB4 HMOX1 HNRNPA0 HNRNPA2B1 HNRNPA3 HNRNPAB HNRNPF HNRNPH1 HNRNPH3 HNRNPK HNRNPU HPCA HPCAL1 HPRT1 HRH4 HS3ST3A1 HSD17B14 HSP90AA1 HSP90AB1 HSPA1A HSPA1B HSPA4 HSPA4L HSPA6 HSPA9 HSPB8 HSPD1 HSPE1-MOB4 HSPH1 HTR5A HYAL1 IBTK ICA1L IDNK IDS IDUA IER5 IER5L IFNLR1 IFRD1 IFT52 IGF1 IGIP IGLON5 IGSF3 IKZF4 IL10RA IL17RC IL27RA IL3RA IL5RA IMMP1L INF2 INHA INO80D INPP5B INSR INTS14 INTS6L INTS9 INVS IPO5 IRF2BP1 IRF2BPL IRS2 ISG20L2 ITFG1 ITFG2 ITGA3 ITGB3BP ITM2B ITM2C ITSN2 IVNS1ABP JARID2 JAZF1 JHY JMJD1C JMJD6 JOSD2 JTB JUN KALRN KANK2 KANSL1L KAT6B KATNB1 KATNBL1 KAZN KBTBD6 KCNAB3 KCNH3 KCNQ3 KCP KCTD6 KCTD9 KDM2B KDM3B KHDC1 KIAA0319L KIAA0930 KIAA1217 KIAA1328 KIAA1549 KIAA1755 KIF21A KIF26B KIF2A KIF3C KIF5B KIF9 KIRREL3 KLC1 KLF12 KLF16 KLF8 KLHDC1 KLHDC10 KLHDC3 KLHL21 KLHL23 KLHL25 KLHL27 KLHL32 KLHL4 KLHL5 KLHL6 KLHL9 KMO KMT2B KMT2C KPNA5 KSR2 KTN1 KYAT1 KYAT3 L3MBTL4 LAGE3 LAMA5 LAMB2 LAMC1 LAMC3 LAMTOR4 LATS1 LCLAT1 LCP2 LDAH LDB1 LDLRAD4 LDLRAP1 LEMD2 LENG9 LETMD1 LGALS9 LGSN LHFPL5 LIN52 LIN54 LIN7C LINC02210-CRHR1 LINGO1 LLPH LMO4 LMOD1 LONP2 LONRF1 LPP LPXN LRATD2 LRFN3 LRIF1 LRP11 LRP6 LRP8 LRRC14 LRRC17 LRRC2 LRRC23 LRRC28 LRRC37A LRRC37A2 LRRC37A3 LRRC39 LRRC4B LRRC59 LRRC61 LRRC9 LRRFIP1 LRRIQ1 LRRK1 LRTM1 LRTM3 LSM4 LTBP2 LUC7L LUC7L2 LURAP1 LURAP1L LY6E LY6H LYPLA2 MACROH2A2 MAF1 MAGEC3 MAGEH1 MAK MAMDC4 MAN2C1 MAP1LC3B2 MAP2 MAP2K4 MAP3K12 MAP3K13 MAP3K21 MAP3K3 MAP4K5 MAPK3 MAPKAPK5 MAPRE2 MAPRE3 MARCHF1 MARCHF2 MARCHF6 MAST3 MAST4 MAT2A MAU2 MBD3 MBNL1 MBOAT2 MBTPS2 MCEE MCF2L2 MDH2 MEAK7 MED16 MEIOC MEIS2 MEPCE MERTK MESP1 METRNL METTL16 METTL21A METTL22 METTL26 METTL27 METTL6 MFAP3L MFGE8 MFSD11 MFSD2A MFSD8 MGAT5B MICALL1 MICU2 MID1IP1 MIF4GD MIIP MIPOL1 MKNK1 MKNK2 MLC1 MLF2 MLH3 MLXIP MLXIPL MMP16 MMP28 MMS19 MND1 MOAP1 MOB4 MOCS2 MORF4L1 MORF4L2 MORN1 MORN4 MPP7 MPV17 MRC2 MRI1 MRNIP MROH8 MRPL2 MRPL33 MRPL45 MRPL52 MRPS34 MRRF MRTO4 MSANTD4 MSH3 MSH4 MSTN MT-ATP6 MT-ATP8 MT-CO2 MT-CYB MT-ND1 MT-ND2 MT-ND3 MT-ND4 MT-ND4L MT-ND5 MTA2 MTCH1 MTCH2 MTG2 MTHFD2 MTHFD2L MTHFR MTLN MTMR1 MTMR8 MTPN MTURN MUC12 MYEF2 MYL11 MYO19 MYO3B MYRF MYRIP N4BP2L1 NAA16 NAALADL2 NAB2 NAGLU NAIF1 NALCN NANOS1 NAP1L2 NAP1L3 NAPA NAPB NAV1 NCKAP5L NCOA2 NCOA7 NDN NDRG1 NDRG2 NDST4 NDUFA1 NDUFA3 NDUFAF7 NDUFB7 NDUFS7 NEBL NEFM NEK10 NEK9 NELFA NES NETO2 NEURL2 NEURL4 NF1 NFAM1 NFATC2 NFS1 NFU1 NHERF1 NHLH1 NHLRC3 NHP2 NHSL1 NICOL1 NID1 NIM1K NIPBL NIPSNAP1 NIT2 NKRF NKTR NLGN3 NLN NMB NME4 NME5 NMNAT2 NOA1 NOL10 NOLC1 NOMO2 NOTCH2 NOX4 NOXA1 NPC1L1 NPHP1 NPHP4 NPIPA1 NPIPB13 NPIPB3 NPIPB4 NPM2 NQO2 NR1D2 NR2F6 NRG1 NRG4 NRIP1 NSRP1 NSUN3 NT5DC2 NT5M NTN4 NTSR2 NUDC NUDT16L1 NUDT17 NUDT4 NUDT9 NUP54 NUP85 NYAP1 OCIAD2 ODAD3 ODF2 ODR4 OGFOD3 OGFR OGT OPCML OPN3 OPRD1 OSBP2 OSBPL10 OSBPL1A OSGEP OTOA OTUD7A OXCT1 OXR1 P2RX4 P3H1 P3H3 P3H4 P4HA1 P4HA2 PAAF1 PACRG PAFAH1B1 PAFAH1B3 PAK1 PALM2AKAP2 PAM PAOX PARN PARP16 PARPBP PATJ PBLD PBRM1 PCBD1 PCBD2 PCBP1 PCED1A PCGF1 PCNX2 PCSK1 PCTP PCYOX1L PDE6B PDGFRA PDK4 PDP1 PDS5B PDSS1 PECR PEF1 PER1 PEX14 PEX7 PFN1 PGAM1 PGAM5 PGAP1 PGAP2 PGBD1 PGK1 PGPEP1 PHACTR4 PHC1 PHC2 PHF10 PHF14 PHF7 PHIP PHKB PHYHIP PI16 PIGB PIGT PIGZ PIK3CB PIK3CD PILRB PIM2 PINX1 PIPOX PITPNM1 PITPNM2 PJA1 PKP4 PLCD1 PLD5 PLEKHF2 PLGRKT PLIN3 PLOD1 PLPP1 PLPP7 PLPPR5 PLXNB1 PLXND1 PMP2 PNMA1 PNMA2 PNPLA1 PNPLA7 POC5 POLE POLE2 POLR2I POLR2J POLR2L POLR3A POLR3C POLR3K POM121 POMK POMZP3 POU2F1 POU6F1 PPID PPIL2 PPIL3 PPIP5K1 PPM1H PPP1R12B PPP1R14C PPP1R3C PPP1R3E PPP2R3A PPP3CA PPP3CC PPP4C PRDM5 PRDX6 PRELID3B PRIMPOL PRKCI PRMT5 PRMT7 PRMT8 PRMT9 PRNP PRPF38B PRPF40B PRPS1 PRPSAP1 PRR22 PRRT3 PRSS23 PRSS51 PRXL2B PSAP PSAT1 PSMB4 PSMC5 PSMD5 PSME2 PSMG4 PTMA PTP4A1 PTP4A2 PTP4A3 PTPN18 PTPN9 PTPRG PTPRN2 PTTG1 PWWP3B PXDNL PXN PYCR3 PYGO2 PYURF QKI QPCTL QRICH1 QTGAL RAB11B RAB11FIP2 RAB11FIP3 RAB1B RAB2A RAB39A RAB3A RAB3D RAB3GAP1 RABGAP1L RABL2A RACGAP1 RAD9A RALYL RANBP10 RANBP2 RANGAP1 RAP2A RAPGEF2 RASA2 RASD2 RASSF2 RBFOX1 RBKS RBM4 RBM43 RBMS2 RBPJ RCC1L RCC2 RCSD1 RDX REC114 RELA RELB RETREG2 REV3L RFK RFTN2 RFX3 RFX8 RGS2 RHBDL2 RHOB RHOU RIPOR2 RIPOR3 RLF RMDN2 RMND5B RMP64 RND1 RNF11 RNF111 RNF115 RNF121 RNF149 RNF167 RNF182 RNF187 RNF207 RNF220 RNF38 ROBO2 ROCK2 ROMO1 ROR1 RP1 RPL11 RPL13 RPL13A RPL18A RPL28 RPL32 RPL34 RPL35 RPL36 RPL7A RPL8 RPLP0 RPLP1 RPLP2 RPRM RPS11 RPS12 RPS13 RPS15 RPS16 RPS17 RPS20 RPS23 RPS27 RPS27A RPS6KA2 RPS6KB1 RPS8 RRH RSPH1 RTKN RTL6 RTL9 RTN1 RTN4RL1 RUFY1 RUNDC3A RUSC1 RUVBL2 SALL3 SAMTOR SANBR SAP25 SARAF SAT1 SBF2 SCAF11 SCARF2 SCIMP SCIN SCMH1 SCN2B SCN3A SCN3B SCNN1D SCOC SCP2 SCYL3 SDHAF4 SEC22A SEC61G SEC63 SECISBP2 SELENOW SELPLG SEMA4D SEMA4G SERGEF SERINC5 SERPINE1 SERPINE2 SERPINH1 SERTAD4 SESN3 SET SETDB1 SFPQ SFT2D2 SFTPD SFXN4 SGMS1 SGSM2 SGTA SH2D3C SH3BGR SH3TC2 SHANK2 SHC2 SHISA4 SHMT2 SHOC2 SHROOM4 SIAE SIAH3 SIL1 SIN3A SIPA1 SIPA1L1 SIRT4 SIRT5 SIX4 SKP1 SLBP SLC11A2 SLC15A4 SLC16A10 SLC17A5 SLC22A17 SLC24A3 SLC25A12 SLC25A14 SLC25A17 SLC25A24 SLC26A4 SLC27A3 SLC27A4 SLC29A4 SLC2A6 SLC30A1 SLC35D4 SLC35G2 SLC35H1 SLC37A3 SLC38A1 SLC38A2 SLC38A7 SLC38A9 SLC44A2 SLC44A5 SLC49A4 SLC4A8 SLC4A9 SLC66A3 SLC7A11 SLC7A5 SLC7A8 SLC9A8 SLCO2B1 SLITRK5 SLX4 SMAD1 SMARCAL1 SMG6 SMIM13 SMIM14 SMN2 SMOC2 SMS SMYD3 SNAP25 SNAPC2 SNAPIN SNCA SNCB SNN SNRNP35 SNRNP48 SNRNP70 SNRPD2 SNRPN SNTB2 SNX12 SNX17 SNX24 SNX29 SNX3 SNX6 SNX8 SOD1 SOS1 SOS2 SOWAHA SOX15 SOX2 SP140 SP140L SPACDR SPAG16 SPARCL1 SPATA22 SPATA7 SPDYA SPDYE1 SPDYE2 SPDYE5 SPG11 SPG7 SPIDR SPIN1 SPINDOC SPPL2B SPR SPTBN4 SPTSSB SQOR SRD5A3 SRGAP2 SRGAP2B SRRM3 SRRM4 SRSF12 SS18L1 SSH2 SSR4 SSTR3 ST13 ST18 ST3GAL6 ST6GALNAC5 ST7 ST8SIA3 STAMBPL1 STAT3 STAT4 STEAP1B STRADB STS STUB1 STX8 SUGP1 SUGT1 SULT1A1 SUMF1 SUMF2 SUMO3 SUN1 SUN2 SUN3 SUPT4H1 SVOP SYCP2L SYT14 SYT16 SYT3 SYT4 SZT2 TAF1 TANK TAOK1 TARS2 TATDN3 TBC1D19 TBC1D25 TBC1D9 TBL2 TBPL1 TBX6 TCAIM TCEAL9 TCF7 TCP1 TCTA TCTN2 TCTN3 TEAD1 TECPR1 TECPR2 TECR TEDC1 TENM2 TENM3 TENT4B TEX14 TFDP2 TFR2 TGFB2 TGFBR3L THAP11 THAP8 THEM4 THY1 TIPIN TIRAP TK2 TLE1 TLE2 TLE5 TMA7 TMC6 TMEM108 TMEM123 TMEM132B TMEM134 TMEM143 TMEM150C TMEM163 TMEM185A TMEM223 TMEM231 TMEM266 TMEM273 TMEM39B TMEM44 TMEM47 TMEM62 TMEM79 TMEM81 TMTC4 TNFSF13B TNIK TNRC6B TOB1 TOLLIP TOMM22 TOMM34 TOP1MT TOP3A TPI1 TPK1 TPRG1L TPT1 TRAF2 TRANK1 TRAPPC12 TRDN TRIL TRIM22 TRIM26 TRIM56 TRIO TRMT10B TRMT61B TRMT9B TRNT1 TRPC1 TSC1 TSC22D3 TSHZ1 TSPYL4 TSR1 TSR3 TTC14 TTC21A TTC23L TTC39C TTC8 TTC9B TTI1 TTLL1 TUBA1B TUBB TUBB4A TVP23A TXNDC16 TXNRD3 TYSND1 U2AF1 UACA UBAC2 UBALD1 UBALD2 UBAP2 UBB UBC UBE2B UBE2D3 UBE2D4 UBE2E2 UBE2E3 UBE2O UBE2Z UBE3B UBE3C UBE4B UBL5 UBQLN2 UBXN6 UCHL1 UEVLD UGGT2 ULK4 UNC45A UNC79 UNC80 UNKL UPF3A UPP1 UQCC1 UQCC4 UQCR10 UQCR11 USO1 USP22 USP44 USP47 USP49 USP53 USPL1 UTP14A UTP18 UTP23 UVSSA VAPA VAV1 VEZF1 VGLL3 VIPAS39 VMA21 VPS16 VPS26C VPS35L VPS39 VPS45 VPS53 VWA5B2 VWCE WAC WARS2 WASHC2C WBP2 WDPCP WDR31 WDR59 WDR73 WDR74 WDR75 WDR81 WDR82 WDR90 WIPF1 WIPF2 WIPF3 WLS WNK1 WNT7B WWC2 XAF1 XKR4 XPC XPO6 XRCC2 XRCC4 XYLT1 YEATS2 YJEFN3 YJU2B YOD1 YPEL3 YWHAB YWHAH YWHAZ ZBED11 ZBED4 ZBTB18 ZBTB22 ZBTB24 ZBTB37 ZBTB48 ZC3H12B ZC3HC1 ZCCHC24 ZDHHC1 ZDHHC14 ZDHHC21 ZDHHC23 ZFAND2A ZFAND5 ZFP2 ZFP36L2 ZFP64 ZFP90 ZFYVE16 ZFYVE28 ZGRF1 ZIM2 ZKSCAN1 ZMYND10 ZMYND19 ZNF112 ZNF134 ZNF136 ZNF14 ZNF148 ZNF16 ZNF18 ZNF19 ZNF214 ZNF248 ZNF251 ZNF254 ZNF26 ZNF275 ZNF281 ZNF319 ZNF346 ZNF358 ZNF365 ZNF396 ZNF398 ZNF449 ZNF488 ZNF496 ZNF497 ZNF532 ZNF534 ZNF573 ZNF574 ZNF608 ZNF609 ZNF641 ZNF658 ZNF7 ZNF701 ZNF71 ZNF714 ZNF721 ZNF74 ZNF75A ZNF76 ZNF780B ZNF785 ZNF79 ZNF805 ZNF823 ZNF839 ZNF90 ZNHIT1 ZRANB3 ZSCAN31 ZSCAN5A ZWILCH ZXDB ZZEF1

Column: 41467_2023_37437_MOESM18_ESM.xlsx-d_IN_geneOverlaps-ADADvsCO
Caption: sAD, TREM2, and ADAD groups compared to controls (Supplementary Fig. 5 and Supplementary Datasets **15**)  Supplementary Dataset 15
Genes (134): ADAMTS2 ANO6 APOOL AREL1 ARGLU1 ATF6 ATOSA ATP11C ATP6V0D1 B3GALT2 B3GAT2 BCL2L11 BNIP3L BROX BSG C14orf132 C1orf21 CACNA1I CDC14B CDHR3 CDKL1 CELSR2 CHD3 CHRDL1 CPLX3 CPNE6 CRELD1 CTDSP1 CTDSP2 CTR9 CXCL14 CYFIP2 DCAF1 DCHS2 DNAJC27 DOK6 EEPD1 EGFR ESF1 ETV5 EYA4 FGF13 FOCAD FOXO1 FSTL5 GABRA4 GABRA5 GIPC1 GPR12 GPR27 GPR85 GRAMD1C GRIA4 GRIK4 HMBS HS3ST5 HSPA13 IFIT5 INPP5A IQUB KCNA2 KIFC3 KLF15 KLHDC4 LAMB1 LAMTOR1 LBR LCORL LIFR LIN7A LRIG1 LRRC7 LZTS3 MAP1S MGAT1 MSI2 MZF1 NDUFAF2 NFIA NMNAT1 NRIP3 NTNG1 PACSIN1 PDE10A PDGFD PHACTR3 PHF2 PI4KA PMEPA1 PNMA3 POLN PPP1R15B PRIM2 PRKAR2B PRUNE1 PSD2 PTPA PTPN13 RNF125 RNPEP SBK1 SDHC SEM1 SLC25A37 SLC27A1 SLC35F4 SLITRK4 SNX31 SOX12 SPRED2 SRGAP2C SYNE1 SYNGAP1 TBKBP1 TEFM TENM4 TEX15 TIAL1 TIPE3 TLCD3B TLE3 TMEM132D TMEM25 TOX TRMO UBTF VSTM2L WWP1 ZNF135 ZNF140 ZNF215 ZNF385A ZNF439 ZNF519

Column: 41467_2023_37437_MOESM18_ESM.xlsx-e_Oligo_geneOverlaps-ADADvsCO_ADADvssAD_TREM2vsCO
Caption: sAD, TREM2, and ADAD groups compared to controls (Supplementary Fig. 5 and Supplementary Datasets **15**)  Supplementary Dataset 15
Genes (54): ANLN ASB4 ATM B3GALT2 BTN3A3 CALCOCO1 CCT4 CPNE4 EFCAB7 EIF3G FERMT3 GNB3 GPATCH11 GPN3 HP1BP3 HSPB8 HSPE1 LEKR1 LMTK1 LPL MAGI3 MITD1 MRPS31 MRPS5 NDUFB2 NDUFC1 PDE8A PLCG2 PSMC5 RASGEF1B RBPJ RCN3 RPL11 RPL13A RPL3 RPL34 RPL38 RPLP2 RPS12 RPS15A RPS18 RPS27 RSBN1L SIK3 SLC26A3 SS18L2 ST3GAL5 TAF7 TMEM140 TPR TSPYL2 USP47 VWA3B ZFC3H1

Column: 41467_2023_37437_MOESM18_ESM.xlsx-e_Oligo_geneOverlaps-ADADvsCO_TREM2vsCO
Caption: sAD, TREM2, and ADAD groups compared to controls (Supplementary Fig. 5 and Supplementary Datasets **15**)  Supplementary Dataset 15
Genes (96): ACTR8 AGGF1 AIDA ARGLU1 ATF7 ATP5MK ATP6V1G2 BAIAP3 C21orf91 CALM2 CATSPERB CCDC110 CCDC47 CD58 CDKL2 CHD3 CHD9 CHURC1 COL21A1 DHX34 DNAH11 DRC10 DYNLT2 EFCAB3 EVI2A FMO5 FRG1 GDI2 GLUD2 GPR108 HEMK2 INPP1 IRAK1BP1 JRKL KIAA1586 LACC1 LENG1 LEO1 LRP2 LRRC63 MAP1LC3B2 MAP3K20 MAP7 MCOLN1 METTL18 MRPL21 MRPL47 MRPL58 MSANTD3 MSH6 MT-CO1 MYBPHL NASP NETO1 NXN PCDHB2 PI15 POGZ POPDC3 PPM1G PSIP1 PTK7 PWWP2A RBIS RBM48 RENBP REXO4 RFC4 RNASEH2C RPS3A RSPO4 SAP30 SH2D6 SLC26A9 SLC27A6 SLC47A1 SNRNP27 SPECC1L SPRYD7 SURF1 TARS3 THAP9 THSD4 TLN1 TMEM242 TMPO TPTE TRIM52 UBE2A USP48 VSIR WASHC1 ZFP3 ZNF221 ZNF34 ZNF460

Column: 41467_2023_37437_MOESM18_ESM.xlsx-e_Oligo_geneOverlaps-ADADvsCO_ADADvssAD
Caption: sAD, TREM2, and ADAD groups compared to controls (Supplementary Fig. 5 and Supplementary Datasets **15**)  Supplementary Dataset 15
Genes (1931): AAGAB AARS1 AASDHPPT ABCA8 ABCA9 ABCC2 ABCC5 ABHD11 ABHD13 ABHD14B ABHD18 ABHD2 ABHD3 ABHD4 ABHD6 ABRAXAS1 ACAP1 ACCS ACHE ACOT2 ACP2 ACSL3 ACTR3B ACYP2 ADAM10 ADAM19 ADAM32 ADAMTS12 ADAMTS14 ADAMTS16 ADAMTS8 ADAMTSL1 ADCY10 ADCY7 ADGRB3 ADGRE5 ADGRF3 ADHFE1 ADORA1 AEBP1 AEBP2 AFF3 AFMID AGAP3 AGBL3 AGO4 AHCTF1 AHNAK AHSA1 AJM1 AK3 AK6 AK8 AK9 AKAP9 AKNAD1 ALDH2 ALG2 ALKBH5 AMD1 AMER2 AMY2B AMZ1 AMZ2 ANAPC10 ANAPC11 ANAPC16 ANGPTL4 ANK3 ANKDD1B ANKMY2 ANKRD12 ANKRD13A ANKRD13C ANKRD17 ANKRD18A ANKRD37 ANKRD7 ANP32A AOAH AOC2 AOPEP AP3B2 AP3S1 AP4S1 AP5M1 APBB2 APEX2 APH1B APLP2 AQP11 ARHGAP1 ARHGAP44 ARHGAP5 ARHGEF2 ARID5A ARL13B ARMC5 ARMC7 ARMCX4 ARMH4 ARNT2 ARPP19 ARRDC3 ARSD ARSG ASH2L ASNS ASNSD1 ASPHD1 ASTN2 ATAD3C ATF4 ATF6 ATG10 ATG101 ATG12 ATG13 ATP11A ATP13A1 ATP2C1 ATP5F1E ATP5ME ATP5MG ATP8A1 ATP9A ATPSCKMT ATRX ATXN3 AUP1 AURKC AUTS2 B3GAT1 BABAM2 BACE2 BAD BAG2 BAG3 BANF1 BANP BATF3 BAZ2B BBS4 BBX BCAT1 BCL11A BCL2L13 BCL7A BCLAF1 BCO2 BDH1 BEAN1 BEND6 BET1 BICD1 BICD2 BIRC2 BLTP1 BMI1 BMPR2 BNIP1 BNIPL BOK BOP1 BORCS5 BPHL BRAF BRD10 BRD2 BRINP2 BRPF3 BTBD16 BTG1 BUB3 BUD31 C10orf143 C11orf65 C12orf56 C12orf76 C13orf46 C16orf96 C17orf67 C19orf18 C1QTNF6 C1orf105 C1orf159 C1orf226 C22orf23 C2CD2 C2orf69 C8orf88 C9orf153 C9orf40 CABCOCO1 CACNB2 CACYBP CALCB CALCOCO2 CALM1 CAMK2A CAMK2D CANT1 CAPN13 CAPN15 CAPN9 CAPS CARF CARNS1 CASP7 CASS4 CAST CBFA2T2 CBX5 CC2D2B CCDC117 CCDC121 CCDC124 CCDC13 CCDC175 CCDC191 CCDC192 CCDC196 CCDC30 CCDC34 CCDC59 CCDC62 CCDC7 CCDC81 CCDC85A CCDC86 CCDC88B CCDC90B CCDC9B CCM2 CCN5 CCNA2 CCNB1 CCNB3 CCNE2 CCNI CCNYL1 CCP110 CCSER2 CCT2 CCT3 CCT5 CCT6A CCT6B CCT7 CCT8 CCZ1 CCZ1B CD163L1 CD226 CD276 CD99L2 CDCA8 CDH1 CDH11 CDH13 CDH20 CDH23 CDK2AP2 CDK5RAP1 CDK7 CDKL1 CDKN1B CDKN2AIP CDKN2C CDNF CDO1 CEBPG CECR2 CEL CELSR2 CENATAC CEP152 CEP164 CEP170 CEP290 CEP350 CEP68 CEP76 CEP97 CERCAM CES4A CFAP161 CFAP221 CFAP251 CFAP263 CFAP36 CFAP53 CFAP54 CFAP69 CFAP92 CFLAR CFTR CGAS CGGBP1 CHCHD1 CHCHD4 CHD2 CHDH CHMP2B CHORDC1 CHRNA5 CHST7 CIP2A CIRBP CKS2 CLASP1 CLASP2 CLDN12 CLDN14 CLDN15 CLDN9 CLEC2L CLK1 CLPTM1 CLPTM1L CLU CLUL1 CLVS1 CLYBL CMYA5 CNBP CNIH3 CNKSR1 CNN2 CNOT2 CNOT3 CNOT6L CNPY1 CNTLN CNTNAP3 COBL COL5A2 COL9A2 COL9A3 COMMD6 COPG2 COPS9 COQ4 COQ8A CORIN COX17 COX19 COX6C COX7C CPD CPED1 CPOX CPPED1 CRACDL CRB2 CRBN CREB5 CREBBP CREBRF CREG2 CRK CRLF3 CROCC CRTAC1 CRYAB CRYGS CRYL1 CRYZ CSF1 CSNK1G1 CSPP1 CSRP2 CTDSP1 CTDSP2 CTDSPL2 CTNNBIP1 CTSK CTSO CUEDC1 CUL7 CUZD1 CWC15 CWF19L2 CXADR CXXC1 CXXC4 CYB5R4 CYFIP2 CYP27A1 CYP2E1 CYP39A1 CYRIA CYRIB CYTH1 D2HGDH DAB2IP DAP DAXX DCAF15 DCAF17 DCAF4L1 DCAF5 DCN DCTD DCUN1D1 DCXR DDHD1 DDHD2 DDIT4 DDOST DDX17 DDX23 DDX27 DDX3Y DDX4 DDX60 DEDD2 DEF8 DEK DENND2A DENND5A DENND6A DEPDC4 DHDH DHFR DHX57 DHX9 DICER1 DLEU7 DLG2 DMAC2L DNA2 DNAAF9 DNAH1 DNAH12 DNAH2 DNAI2 DNAI7 DNAJA1 DNAJA4 DNAJB1 DNAJB6 DNAJC22 DNAJC30 DNASE1L2 DNM1L DNTTIP2 DOCK10 DOCK2 DOCK7 DOK1 DOP1B DPCD DPF1 DPF3 DPH6 DRC2 DRICH1 DSCC1 DST DTNB DTWD2 DTX3 DUOX1 DUSP12 DYNC2H1 DYNLL1 DYNLRB1 DYRK1A E2F4 E4F1 ECT2L EDEM3 EDRF1 EED EEF1D EEFSEC EFCAB11 EFCAB6 EFHB EFHD1 EFS EHBP1L1 EIF1 EIF1AD EIF2S2 EIF3F EIF3H EIF4EBP2 EIF4ENIF1 EIF4G2 EIF4G3 EIF5 ELK1 ELL2 ELOB ELOF1 ELP6 EML4 EMSY ENOSF1 ENTPD1 ENTPD3 ENTPD5 ENTPD7 EPB41L2 EPC2 EPCAM EPHA3 EPHX1 EPHX4 EPM2A EPN2 EPRS1 EPS8 EPX ERBB3 ERI2 ERP44 ESD ESYT2 ETFA ETS1 ETV4 EVA1C EVI5L EWSR1 EXD3 EXOC6B EXOC7 EXOC8 EXT1 F8 FA2H FAAP100 FAAP20 FADS1 FADS2 FAM133B FAM13A FAM13C FAM149B1 FAM151B FAM174A FAM178B FAM227B FAM32A FAM53A FAM76A FAM81A FAM8A1 FAM91A1 FANCM FANK1 FAP FAR1 FAR2 FARP2 FBN1 FBXL12 FBXL16 FBXL18 FBXL20 FBXL6 FBXO16 FBXO30 FBXO32 FBXO36 FBXO5 FBXW5 FDX1 FEM1B FGF1 FGF2 FGF9 FGFR1OP2 FGFR2 FHDC1 FHL2 FIBP FKBP2 FKBP4 FLNA FLYWCH1 FNBP1 FNBP4 FNDC7 FNTB FOXK2 FOXN3 FOXO4 FRMD4B FRYL FSTL4 FTCDNL1 FTL FUBP1 FUT2 FXR1 FXR2 G0S2 GAB2 GABPA GABRG3 GAD1 GALNT10 GALNT16 GALNT6 GAS2L1 GATAD2B GATC GBF1 GCC1 GCNA GDE1 GEMIN8 GEN1 GET3 GFM2 GGA2 GGT1 GINS3 GIPC1 GIPC2 GKAP1 GLB1L3 GLCCI1 GLCE GLDN GLE1 GLIPR2 GLRB GLT1D1 GNAZ GNB1L GNG5 GNG7 GNPTAB GOLGA1 GOLGA3 GOLM1 GPATCH8 GPD1 GPHN GPLD1 GPR135 GPR137 GPR146 GPR37L1 GPRASP1 GPRASP3 GRAMD2B GREB1L GRIA4 GRID1 GRID2IP GRIN2A GRIN3A GRK2 GSAP GSN GSTA4 GSTCD GTF2F2 GTF2I GTF3A GTF3C3 GTPBP6 GTPBP8 GYS2 H2AX H2AZ2 H3C6 H4C5 H4C8 HBP1 HCFC1 HCRT HDAC10 HDGF HDX HECTD1 HECTD2 HECW2 HELLS HERC1 HERC3 HERC4 HERPUD1 HGSNAT HIBCH HID1 HIP1R HLCS HMCES HMG20B HMGB1 HMGB2 HMOX1 HNRNPA2B1 HNRNPA3 HNRNPH3 HNRNPL HNRNPU HPN HPRT1 HPS1 HPS5 HR HRH3 HS3ST5 HS6ST2 HS6ST3 HSD3B7 HSP90AA1 HSP90AB1 HSPA1A HSPA1B HSPA1L HSPA4 HSPA4L HSPA8 HSPA9 HSPB1 HSPB9 HSPD1 HSPE1-MOB4 HSPH1 HTATIP2 HTR3B HYCC1 IARS1 IBTK ICA1 ICA1L ICE1 IDUA IFI27 IFI27L2 IFIH1 IFIT5 IFT122 IFT172 IFT22 IFT25 IFT81 IGDCC3 IGFL4 IK IKZF5 IL17RB IL17RC IL1RAP IL1RAPL1 IL20RB IL3RA IL6ST IMMP1L IMMT IMPDH2 INO80 INO80D INPP5A INSIG1 INSYN2B INTS4 INTS6 IPCEF1 IQCH IQCK IQSEC1 IQUB IRF2BP2 IRS2 ITCH ITFG1 ITGA10 ITGB3BP ITPA ITPRID2 ITSN2 IVNS1ABP IZUMO4 JADE2 JARID2 JAZF1 JDP2 JMJD1C JMJD6 JMY JTB KANSL1L KAT2A KATNIP KCNAB3 KCNH1 KCNH8 KCNK6 KCNN3 KCNQ2 KCTD6 KCTD8 KDM5A KDR KEAP1 KHDC1 KHNYN KIAA0319L KIAA0586 KIAA0825 KIAA1755 KIAA1958 KIF13A KIF1C KIF5B KIF5C KIZ KLC2 KLF15 KLHDC1 KLHDC10 KLHL17 KLHL21 KLHL27 KLHL35 KLHL4 KLHL42 KLHL5 KLHL9 KLK14 KLRD1 KLRG1 KMT2E KPNA5 KTN1 LAMA2 LAMA5 LAMB1 LAMP5 LAMTOR4 LANCL1 LARP1B LARP7 LARS1 LCLAT1 LCOR LDB3 LDLRAD4 LENG9 LEPR LETMD1 LGALS1 LGALS3BP LGALS9 LGI4 LGR4 LIMA1 LIMK1 LIN7C LIPC LLPH LMLN LMOD1 LNPEP LNX1 LONRF1 LPAR1 LPCAT3 LPGAT1 LPIN2 LRCH2 LRCH3 LRP2BP LRP6 LRRC17 LRRC37A LRRC37A3 LRRC37B LRRC4B LRRC4C LRRC58 LRRC69 LRRC7 LRRC75B LRRN1 LRTM3 LSG1 LSM10 LSM7 LSMEM1 LUC7L2 LUZP1 LUZP2 LVRN LYPD1 MACROH2A2 MAEL MAFG MAIP1 MAMDC4 MAML2 MAML3 MAN2B1 MAP1LC3B MAP1S MAP2K4 MAP3K7 MAP4 MAP4K3 MAPK10 MAPK6 MAPK8IP2 MAPRE2 MARCHF1 MARCHF2 MASP2 MAT2A MAT2B MAZ MBNL1 MBOAT2 MBP MCAM MCL1 MCM7 MCPH1 MCRIP2 ME2 MED14 MEF2A MEF2C MEGF10 MEIS2 MESP1 METTL21A METTL26 METTL2A METTL2B METTL4 MEX3A MFAP3L MGA MGAT1 MIA3 MIB1 MICALL1 MID1IP1 MIEN1 MIER3 MIPOL1 MKNK2 MLIP MLKL MLLT1 MMAB MMP17 MN1 MND1 MOB1B MOB2 MOB3B MOCS2 MOG MORC4 MORF4L1 MORF4L2 MORN4 MPDZ MPHOSPH8 MPHOSPH9 MPPE1 MPST MPZL1 MRFAP1L1 MROH6 MROH8 MRPL41 MRPS33 MRPS34 MRPS6 MT3 MTA2 MTCH2 MTF2 MTFMT MTHFD2L MTIF2 MTMR7 MTSS1 MUSK MXD1 MXD4 MYCBP2 MYH10 MYH11 MYH7B MYL11 MYL6B MYLK4 MYO15B MYO16 MYO1C MYO1D MYO7A MYOM1 MYRF MYRFL NAA16 NAA40 NAA50 NAALADL2 NACA NACA2 NAGLU NAV1 NCAM1 NCKAP5L NCOA7 NDFIP2 NDRG1 NDUFA3 NDUFAF6 NDUFB4 NECAB1 NEDD4 NEK3 NEK8 NEMP2 NEURL1 NEURL1B NEXN NF1 NFATC2 NFATC2IP NFE2L1 NFIL3 NFKB1 NFYA NHLRC3 NHS NICOL1 NINJ2 NIPAL2 NIPBL NIPSNAP1 NKAPL NLGN1 NLGN3 NLK NLRP1 NMRAL1 NOC3L NOL7 NOL8 NOLC1 NOMO2 NOP14 NOP16 NOP53 NOP56 NOS1 NOXA1 NPIPB12 NPIPB4 NPLOC4 NR1D1 NR2C1 NR3C1 NRIP1 NRN1 NRXN3 NSA2 NSRP1 NSUN3 NT5DC2 NTAQ1 NTHL1 NTN4 NTNG2 NUDC NUDT16L1 NUDT17 NUDT9 NUFIP2 NUP43 NUPR1 NVL NWD1 NXF1 ODAD3 OGFOD3 OGT OPALIN OPHN1 ORC2 ORC4 ORC6 OSBPL8 OSGEP OSTF1 OTUD1 OXR1 P2RX4 P2RX6 P2RX7 P3H2 P4HA2 PAAF1 PABPC1 PABPC3 PADI2 PAFAH1B1 PAK1 PAK2 PALM2AKAP2 PAM16 PAN2 PAN3 PAPOLA PAPPA PARD3 PARN PARP2 PARPBP PAXX PCBD1 PCBD2 PCBP1 PCDHB9 PCED1A PCF11 PCGF1 PCGF5 PCMTD2 PCP4 PCSK1 PDE4B PDE4DIP PDE6D PDIA2 PDK4 PDRG1 PDS5B PDXDC1 PDXK PDZD4 PEA15 PEG10 PEX11B PEX11G PEX12 PGAP1 PGAP2 PGAP3 PGBD4 PHACTR4 PHF20L1 PHF3 PHF7 PHGDH PHLDB1 PHLPP2 PHYKPL PIGA PIGL PIGT PIGZ PIK3C2B PIK3CA PIK3IP1 PINLYP PIP4P2 PIP5K1A PKD2 PKDCC PLA2R1 PLCL2 PLEC PLEKHA3 PLEKHA6 PLEKHA7 PLEKHF2 PLEKHG3 PLEKHH1 PLET1 PLLP PLOD1 PLOD3 PLPP1 PLPP3 PLPP4 PLXNA1 PMPCB PNISR PNLDC1 PNN PNPLA1 PNPLA6 PNPLA8 PNRC1 PNRC2 PODXL2 POLD1 POLE3 POLE4 POLN POLR2F POLR2I POLR2J POLR2L POM121 POMZP3 POR POU2F1 PPFIA2 PPID PPIL3 PPIL4 PPM1E PPM1K PPM1M PPP1R15B PPP1R16B PPP1R2 PPP1R21 PPP1R35 PPP1R9B PPP2R2B PPP6R2 PPP6R3 PRB2 PRDX6 PRH1 PRIM2 PRIMPOL PRKCB PRKCQ PRKD1 PRKDC PRKN PRKRIP1 PRKX PRMT2 PRMT3 PRNP PRPF31 PRPF38A PRR14L PRRT3 PRRX1 PRSS3 PSAP PSMA4 PSMB4 PSMC1 PSMC3IP PSME2 PSMG3 PTAFR PTAR1 PTBP1 PTBP2 PTCHD4 PTGES2 PTGES3 PTK2 PTK2B PTMS PTOV1 PTPDC1 PTPN21 PTPN7 PTPRD PTPRE PTPRU PTS PUM2 PUM3 PURA PURB PUS3 PYCR1 PYGL PYGO1 PYGO2 QPRT QRICH2 R3HCC1 R3HDM1 RAB11FIP2 RAB14 RAB21 RAB23 RAB27A RAB39B RAB3GAP1 RAB6A RABEPK RABGAP1L RACK1 RAD21 RAD51B RAD54L RALGAPB RANBP2 RANBP3 RANGAP1 RAPGEFL1 RASAL1 RASGRF1 RB1 RBBP6 RBKS RBM11 RBM4 RBMS2 RCBTB1 RCBTB2 RCOR3 RECK RECQL4 REEP1 RELA REP15 REPS1 RERE RERG RETREG2 RFLNA RFNG RFT1 RFTN2 RFX8 RGMA RGMB RHBDD3 RHBDL1 RHBDL2 RHOBTB3 RHOT2 RHOU RIC8A RIC8B RIDA RIMOC1 RIPOR3 RLIM RMND5B RNF103-CHMP3 RNF111 RNF115 RNF125 RNF152 RNF169 RNF170 RNF217 RNF220 RNF34 RNF6 RNPEP RPAP3 RPL13 RPL18 RPL18A RPL23 RPL24 RPL27 RPL27A RPL28 RPL35 RPL36 RPL36AL RPL37 RPL37A RPL6 RPL7 RPL7A RPL8 RPL9 RPLP1 RPP14 RPP25 RPRD1B RPS11 RPS13 RPS15 RPS17 RPS19 RPS19BP1 RPS20 RPS21 RPS23 RPS24 RPS29 RPS5 RPS6KA1 RPS6KL1 RPS7 RPS8 RPSA RPUSD1 RRAD RRAGD RSAD1 RSF1 RSL1D1 RSL24D1 RSRC2 RTCA RTL6 RTN1 RTN4 RTRAF RUFY3 RUVBL2 RXRA S100PBP SAFB2 SALL1 SALL3 SAMTOR SAP130 SAP25 SARAF SARM1 SASH1 SAXO1 SBNO1 SCAF11 SCAF4 SCAI SCART1 SCCPDH SCD5 SCG3 SCMH1 SCML1 SCPEP1 SDAD1 SDCCAG8 SDHA SDR39U1 SEC61A1 SEC61G SECISBP2 SEM1 SEMA3B SEMA4B SEMA4C SEMA4G SEMA5A SENP8 SEPTIN1 SEPTIN3 SEPTIN8 SERBP1 SERF2 SERPINE3 SERPINF2 SERPINH1 SERPINI1 SERTAD2 SESN2 SESN3 SETBP1 SETDB1 SETMAR SF3B1 SFMBT2 SFPQ SFXN4 SGCD SGIP1 SGK2 SGSH SH2B3 SH3BGRL SH3BGRL3 SH3D19 SH3KBP1 SH3YL1 SHKBP1 SHLD2 SHMT2 SIDT1 SIGIRR SIPA1 SIPA1L1 SIRT2 SIRT5 SIRT7 SKA2 SKIC3 SLC16A4 SLC1A1 SLC22A14 SLC22A17 SLC24A1 SLC25A15 SLC25A35 SLC25A45 SLC25A53 SLC26A7 SLC2A1 SLC2A6 SLC2A9 SLC38A2 SLC39A14 SLC3A2 SLC43A1 SLC45A2 SLC4A8 SLC52A2 SLC5A6 SLC6A1 SLC71A2 SLC7A1 SLC7A11 SLC7A5 SLC7A6 SLC9A8 SLC9A9 SLC9B1 SLC9B2 SLCO1C1 SLCO3A1 SLF1 SLF2 SLIT2 SMAD5 SMARCA2 SMCR8 SMG9 SMIM10L2B SMIM14 SMIM19 SMIM30 SMTN SMURF1 SMURF2 SNAP23 SNAPC3 SNCA SNRNP48 SNRPF SNX13 SNX2 SNX21 SNX22 SNX3 SNX31 SOAT1 SOCS4 SOD1 SORBS1 SORL1 SORT1 SOS1 SOWAHA SOX4 SPARCL1 SPATA17 SPATA21 SPATA7 SPATS2L SPDYE1 SPDYE16 SPDYE2 SPDYE3 SPDYE5 SPEN SPG7 SPHK2 SPINT2 SPMIP10 SPMIP6 SPOUT1 SPPL2B SPR SPRED3 SPTBN2 SQSTM1 SRCIN1 SRD5A3 SREBF1 SREBF2 SREK1IP1 SRFBP1 SRP19 SRPRB SRSF10 SRSF3 SSB SSH2 SSPN SSX2IP ST13 ST8SIA5 STAG2 STAG3 STARD7 STARD9 STAT4 STAT5A STEEP1 STIL STIP1 STK32A STMN1 STOX2 STPG4 STX1A STX7 SUCLG2 SUGT1 SULT1A1 SUMF1 SUMF2 SUPT20H SUPT4H1 SURF2 SUSD5 SUSD6 SVEP1 SVIP SVOP SYNE2 SYNM SYT16 SYTL4 TADA2A TAF1 TAF10 TAF6L TAFA2 TANC1 TANGO6 TANK TAOK1 TARBP1 TARDBP TARS1 TASOR TASOR2 TBC1D13 TBC1D15 TBC1D19 TBC1D9 TBCD TBPL1 TCAP TCEAL1 TCEAL4 TCEAL9 TCOF1 TCP1 TCP10L TCP11L2 TDP2 TDRD6 TECPR2 TENM3 TENM4 TENT4B TESK1 TEX14 TFCP2 TGFB2 TGIF1 THAP1 THUMPD2 THY1 TIAM1 TIE1 TIMM17A TIMM21 TIMM9 TIRAP TJP1 TLCD3A TLE4 TM7SF3 TM9SF2 TMC2 TMC4 TMC7 TMCC2 TMCC3 TMED5 TMEM109 TMEM129 TMEM165 TMEM171 TMEM178A TMEM214 TMEM231 TMEM235 TMEM245 TMEM273 TMEM41B TMEM54 TMEM63A TMEM79 TMEM81 TMPRSS9 TMSB4X TMUB1 TMX1 TNFSF13B TNRC6A TOB1 TOLLIP TOPORS TOR1AIP2 TP53TG5 TPK1 TPM1 TPMT TPP1 TPP2 TPT1 TRA2B TRAF2 TRAF6 TRAK2 TRAPPC10 TRAPPC5 TRAPPC9 TREH TRIM28 TRIM44 TRIM59 TRIM61 TRIP11 TRMT11 TRO TRPC1 TRPC4AP TRPM7 TRPV4 TRUB1 TSC22D2 TSPAN15 TSPAN17 TSPAN18 TSPYL4 TSSK3 TTC12 TTC39B TTC39C TTC7A TTC7B TTC8 TTLL3 TUBA1C TUBGCP5 TULP4 TUT7 TWNK TYMS TYW1 UBA1 UBA52 UBE2D1 UBE2D3 UBE2G2 UBE2I UBE2Q1 UBE2R2 UBE4A UBL3 UBL5 UBQLN1 UCHL1 UCHL3 UCKL1 UCP3 UNC5C UNC79 UPF3B UQCR11 USF3 USO1 USP15 USP21 USP38 USP50 USPL1 UTP23 UVRAG UXT VAMP3 VAPA VCF2 VEZF1 VEZT VKORC1L1 VMP1 VOPP1 VPS13C VPS35L VPS37D VPS41 VPS8 VSIG10 VTA1 VTI1B VWC2 WAC WARS2 WASHC5 WBP2NL WDHD1 WDR26 WDR49 WDR64 WDR74 WDR88 WFDC2 WFIKKN1 WHRN WIZ WWC2 WWP1 WWP2 WWTR1 XAB2 XPO1 XPO7 XRN1 XYLT2 YAE1 YBX1 YEATS2 YIPF1 YJEFN3 YLPM1 YOD1 YPEL3 YTHDC1 YY1 ZBED11 ZBED4 ZBTB1 ZBTB21 ZBTB33 ZBTB40 ZBTB44 ZBTB7A ZBTB8A ZC2HC1A ZC3H11B ZC3H15 ZCCHC2 ZDHHC9 ZEB2 ZFAND2A ZFAND5 ZFTRAF1 ZFYVE16 ZGLP1 ZIM2 ZKSCAN1 ZMAT5 ZMIZ2 ZMYND10 ZMYND19 ZNF106 ZNF117 ZNF135 ZNF136 ZNF146 ZNF154 ZNF155 ZNF160 ZNF182 ZNF185 ZNF202 ZNF214 ZNF24 ZNF248 ZNF280D ZNF281 ZNF32 ZNF337 ZNF365 ZNF396 ZNF397 ZNF415 ZNF430 ZNF44 ZNF473 ZNF483 ZNF497 ZNF516 ZNF518B ZNF536 ZNF549 ZNF554 ZNF565 ZNF608 ZNF609 ZNF614 ZNF627 ZNF641 ZNF658 ZNF682 ZNF701 ZNF714 ZNF721 ZNF761 ZNF771 ZNF782 ZNF800 ZNF808 ZNF814 ZNF821 ZNF823 ZNF839 ZNF850 ZNF879 ZNF90 ZNF92 ZNHIT1 ZPR1 ZRANB1 ZRANB3 ZSCAN1 ZSCAN5A ZWILCH ZXDB

Column: 41467_2023_37437_MOESM18_ESM.xlsx-e_Oligo_geneOverlaps-TREM2vsCO
Caption: sAD, TREM2, and ADAD groups compared to controls (Supplementary Fig. 5 and Supplementary Datasets **15**)  Supplementary Dataset 15
Genes (117): ABR ABTB3 ACOXL ADAMTS10 AGTPBP1 ANGPT1 ATF7IP AUNIP B3GALT9 BRDT C8orf34 CBX1 CCDC178 CCDC9 CDC25C CFAP298 CHADL CIT COL26A1 COL4A4 CPA6 CTAGE1 DCAF11 DCTN1 DHX16 DIAPH3 EPB41L4A FAHD2B FHAD1 FRMD5 FRMPD3 GNRHR GPC3 GRB14 H1-4 H2AC20 HMGXB3 HTR2C IFI35 IGSF1 IMPG1 KCNMB3 KIAA2012 KLHL11 LAMA1 LAMA3 LBHD1 LCNL1 LDHD MAMSTR MARCHF11 MARCOL MRPL22 MT-CO3 MTREX MYH3 MYO18B NRDC NSDHL OPRM1 PAOX PAXBP1 PGM5 PIK3C2G PLXDC1 PLXNB3 PPFIA4 PRPF6 PRRG1 PTH2R PTPRB PTPRO RAP1GAP2 RASSF4 RIPOR2 RNASEH1 RP1 RSPH14 RYR1 SATL1 SEMA3A SETD4 SFR1 SLC26A8 SLC29A1 SLC30A10 SLC35F2 SLC9A2 SMARCA5 SMDT1 SNTG2 SPAG6 SPEG SPINK9 SRSF1 STAT6 STOX1 STX4 TCERG1L TCF24 TIPE1 TK1 TMEM177 TRDN TRIM73 TSPOAP1 TTC6 UNC5A VIPR1 WDPCP ZBED8L ZBTB47 ZDHHC1 ZNF572 ZNF585B ZNF607 ZNF708
